Paper: PMC10776601 (part 21 of 47)
Source: Rummagene, which extracts columns of genes from supplementary tables. Genes are given as human symbols even where the study used another organism, and not in the table's order.

Column: 41598_2024_51427_MOESM2_ESM.xlsx-8_ShScr_TMZ_Jensen_Enrichr-Unnamed_329
Caption: DMSO and shMfn1 TMZ cells, respectively, detected in three replicates per condition (Supplementary Dataset **S1**)  Supplementary Dataset S1
Genes (18): AKR7A2, APP, BRK1, EEF1A1, HDGF, LGALS3, MYO1C, PCBP1, PCOLCE, PDCL3, PDLIM5, PLAU, PTPN11, PURA, RPS11, SDHA, SUCLG1, WDR1

Column: 41598_2024_51427_MOESM2_ESM.xlsx-8_ShScr_TMZ_Jensen_Enrichr-Unnamed_330
Caption: DMSO and shMfn1 TMZ cells, respectively, detected in three replicates per condition (Supplementary Dataset **S1**)  Supplementary Dataset S1
Genes (18): AHCYL2, BRK1, CAPN2, ETFA, HNRNPAB, LAP3, NEDD4, PCBP2, PLA2G15, PLAU, PPP2CB, RPS14, SDHA, SDHB, SEC23B, SEPHS1, TARDBP, VAPA

Column: 41598_2024_51427_MOESM2_ESM.xlsx-8_ShScr_TMZ_Jensen_Enrichr-Unnamed_331
Caption: DMSO and shMfn1 TMZ cells, respectively, detected in three replicates per condition (Supplementary Dataset **S1**)  Supplementary Dataset S1
Genes (18): B2M, CMAS, COX6B1, CREG1, ENPP2, ETFA, ETFB, HNRNPA2B1, KIF5B, MPI, PROCR, PSAT1, RPS17, SDHB, SNCA, SNX5, TPD52L2, TTLL12

Column: 41598_2024_51427_MOESM2_ESM.xlsx-8_ShScr_TMZ_Jensen_Enrichr-Unnamed_332
Caption: DMSO and shMfn1 TMZ cells, respectively, detected in three replicates per condition (Supplementary Dataset **S1**)  Supplementary Dataset S1
Genes (18): ATOX1, ATP6V1C1, CAPN2, COX6B1, CTNNA1, CYB5A, EIF3I, ETFB, GPD1, HDGF, OSTF1, PLA2G15, PTPN23, PVR, RPS16, SPARC, TLN2, TMPO

Column: 41598_2024_51427_MOESM2_ESM.xlsx-8_ShScr_TMZ_Jensen_Enrichr-Unnamed_333
Caption: DMSO and shMfn1 TMZ cells, respectively, detected in three replicates per condition (Supplementary Dataset **S1**)  Supplementary Dataset S1
Genes (18): ASS1, CCT8, CPZ, ECI1, EFTUD2, EIF2A, ENPP5, GALNT2, IMPDH2, OSTF1, PLA2G15, PROCR, PTPN23, SNRPD2, SPTBN1, TARDBP, TLN1, UBE2V2

Column: 41598_2024_51427_MOESM2_ESM.xlsx-8_ShScr_TMZ_Jensen_Enrichr-Unnamed_334
Caption: DMSO and shMfn1 TMZ cells, respectively, detected in three replicates per condition (Supplementary Dataset **S1**)  Supplementary Dataset S1
Genes (17): ACAA2, ARSA, CCT7, CPZ, CTSA, DNAJA1, DNAJB11, GLOD4, IFI30, KHSRP, PCOLCE, PFN1, PLAA, PROCR, RPL7A, SEMA4B, TRIM28

Column: 41598_2024_51427_MOESM2_ESM.xlsx-8_ShScr_TMZ_Jensen_Enrichr-Unnamed_335
Caption: DMSO and shMfn1 TMZ cells, respectively, detected in three replicates per condition (Supplementary Dataset **S1**)  Supplementary Dataset S1
Genes (17): ALDH7A1, ATP6V1G1, CCT5, CD81, DNAJA2, DNAJB11, FIS1, HADH, MASP1, NUDT5, PFKL, PLAA, PTBP1, RPL18A, RPL7A, SDHB, SEMA4C

Column: 41598_2024_51427_MOESM2_ESM.xlsx-8_ShScr_TMZ_Jensen_Enrichr-Unnamed_336
Caption: DMSO and shMfn1 TMZ cells, respectively, detected in three replicates per condition (Supplementary Dataset **S1**)  Supplementary Dataset S1
Genes (16): ACTN1, ADRM1, CCT4, EEF1A1, EIF3G, LGALS1, MARCKS, MPI, PLAA, PPIB, PTBP1, RCC2, RPS19, SCPEP1, TMOD2, TWF1

Column: 41598_2024_51427_MOESM2_ESM.xlsx-8_ShScr_TMZ_Jensen_Enrichr-Unnamed_337
Caption: DMSO and shMfn1 TMZ cells, respectively, detected in three replicates per condition (Supplementary Dataset **S1**)  Supplementary Dataset S1
Genes (18): ANXA11, CAPZB, DYNC1H1, EIF3E, EIF3H, FBXO2, IMMT, MANF, NECAP1, PEBP1, PLA2G15, PPIA, PPIB, PPID, PPP2R1A, SCPEP1, TRIM28, TXN

Column: 41598_2024_51427_MOESM2_ESM.xlsx-8_ShScr_TMZ_Jensen_Enrichr-Unnamed_338
Caption: DMSO and shMfn1 TMZ cells, respectively, detected in three replicates per condition (Supplementary Dataset **S1**)  Supplementary Dataset S1
Genes (18): AKR7A2, AP2B1, BROX, CAPZB, DDX6, DERA, EIF3E, FTH1, GSPT1, MYO1C, P4HB, PCOLCE, PPID, PROCR, RAB10, RPL18A, SPR, VCL

Column: 41598_2024_51427_MOESM2_ESM.xlsx-8_ShScr_TMZ_Jensen_Enrichr-Unnamed_339
Caption: DMSO and shMfn1 TMZ cells, respectively, detected in three replicates per condition (Supplementary Dataset **S1**)  Supplementary Dataset S1
Genes (18): ATXN10, BST2, DDX6, DNAJA1, GM2A, GPD1, KRT8, MAGOH, P4HB, PLA2G15, PLAU, PPIC, PPP1CA, PPP2R1B, RAB14, RTN3, SNX3, SPR

Column: 41598_2024_51427_MOESM2_ESM.xlsx-8_ShScr_TMZ_Jensen_Enrichr-Unnamed_340
Caption: DMSO and shMfn1 TMZ cells, respectively, detected in three replicates per condition (Supplementary Dataset **S1**)  Supplementary Dataset S1
Genes (17): ATXN10, DAG1, EIF3D, GM2A, KHSRP, MAGOH, NECAP2, NEDD4, PCBP1, PROCR, RNPEP, RPS26, RTN3, TALDO1, UBE2V2, VAPA, VCP

Column: 41598_2024_51427_MOESM2_ESM.xlsx-8_ShScr_TMZ_Jensen_Enrichr-Unnamed_341
Caption: DMSO and shMfn1 TMZ cells, respectively, detected in three replicates per condition (Supplementary Dataset **S1**)  Supplementary Dataset S1
Genes (17): CAPZA1, DAG1, DDX5, EIF3D, EIF3L, EOGT, FUBP1, KIF5B, MIF, NECAP1, PCBP2, PFKM, PGM2, PLAA, RNPEP, UBAP2L, VCP

Column: 41598_2024_51427_MOESM2_ESM.xlsx-8_ShScr_TMZ_Jensen_Enrichr-Unnamed_342
Caption: DMSO and shMfn1 TMZ cells, respectively, detected in three replicates per condition (Supplementary Dataset **S1**)  Supplementary Dataset S1
Genes (18): ACTN4, CALU, CAPN2, CAPZA2, DDX5, DENR, EIF3A, EIF3I, ITGAV, LONP1, MASP1, MYADM, MYO1C, PFKM, PGM2, PPIB, PSMD12, SNX9

Column: 41598_2024_51427_MOESM2_ESM.xlsx-8_ShScr_TMZ_Jensen_Enrichr-Unnamed_343
Caption: DMSO and shMfn1 TMZ cells, respectively, detected in three replicates per condition (Supplementary Dataset **S1**)  Supplementary Dataset S1
Genes (18): ARFIP1, ASL, BTD, CMPK1, CTNNB1, EIF3A, EMILIN1, GLOD4, ITGAV, OSTF1, PPIA, PPIB, PSMD12, SNRPD3, SPATS2L, TPT1, TSG101, VAPA

Column: 41598_2024_51427_MOESM2_ESM.xlsx-8_ShScr_TMZ_Jensen_Enrichr-Unnamed_344
Caption: DMSO and shMfn1 TMZ cells, respectively, detected in three replicates per condition (Supplementary Dataset **S1**)  Supplementary Dataset S1
Genes (18): ATP6V1E1, DNAJA2, EMILIN1, GRB2, HDGF, LACTB2, MAP4, MGAT4B, NDRG3, PFKP, PGLS, PLAA, PPIA, SH3GL1, TPT1, TSG101, UBAP2L, VCL

Column: 41598_2024_51427_MOESM2_ESM.xlsx-8_ShScr_TMZ_Jensen_Enrichr-Unnamed_345
Caption: DMSO and shMfn1 TMZ cells, respectively, detected in three replicates per condition (Supplementary Dataset **S1**)  Supplementary Dataset S1
Genes (19): CD9, CMPK2, COPG2, EIF3B, ITM2B, NDRG3, P4HB, PFKP, PGLS, PPIC, PSMD11, PSMD14, RPS11, SNRPD3, SNX5, TMOD1, TNPO1, VCL, VDAC2

Column: 41598_2024_51427_MOESM2_ESM.xlsx-8_ShScr_TMZ_Jensen_Enrichr-Unnamed_346
Caption: DMSO and shMfn1 TMZ cells, respectively, detected in three replicates per condition (Supplementary Dataset **S1**)  Supplementary Dataset S1
Genes (19): ACP1, ATP6V1C1, ATP6V1E1, B2M, BAX, COPG1, EIF3B, EIF4A2, NDRG3, PPIB, PPIC, PSMD13, PSMD14, RPS23, RTN3, SEC24C, SUCLG2, TMOD3, TNPO1

Column: 41598_2024_51427_MOESM2_ESM.xlsx-8_ShScr_TMZ_Jensen_Enrichr-Unnamed_347
Caption: DMSO and shMfn1 TMZ cells, respectively, detected in three replicates per condition (Supplementary Dataset **S1**)  Supplementary Dataset S1
Genes (19): ACP1, ACTG1, APP, DDX1, ECM1, EIF4A2, P4HB, PFKM, PGM1, PSMD13, PSMD14, RPS10, RPS11, RTN3, SEC31A, STAM2, TAGLN2, TMOD2, VCP

Column: 41598_2024_51427_MOESM2_ESM.xlsx-8_ShScr_TMZ_Jensen_Enrichr-Unnamed_348
Caption: DMSO and shMfn1 TMZ cells, respectively, detected in three replicates per condition (Supplementary Dataset **S1**)  Supplementary Dataset S1
Genes (19): AHCYL2, APP, DAZAP1, DDX1, DDX5, EIF3A, EIF5A, KIF5B, NDRG1, PCOLCE, PGM1, PPID, PSMD13, RPS13, SEC24C, SEPHS1, SPTBN2, SUCLG1, VCP

Column: 41598_2024_51427_MOESM2_ESM.xlsx-8_ShScr_TMZ_Jensen_Enrichr-Unnamed_349
Caption: DMSO and shMfn1 TMZ cells, respectively, detected in three replicates per condition (Supplementary Dataset **S1**)  Supplementary Dataset S1
Genes (18): ACTR3, AHCYL2, ATP6V1A, B2M, CMAS, DDX5, EIF3B, EIF5A, HIBADH, LAP3, NDRG1, PFKM, PLD3, PSMD12, SDHA, SH3GL1, TMPO, VASP

Column: 41598_2024_51427_MOESM2_ESM.xlsx-8_ShScr_TMZ_Jensen_Enrichr-Unnamed_350
Caption: DMSO and shMfn1 TMZ cells, respectively, detected in three replicates per condition (Supplementary Dataset **S1**)  Supplementary Dataset S1
Genes (17): ACACA, ACTR2, ACTR3, ATP1B3, CMAS, EIF2A, EIF4A2, GBE1, IDI1, LIF, PLD3, PSMD12, SDHB, SPARC, TLN1, TMPO, TSG101

Column: 41598_2024_51427_MOESM2_ESM.xlsx-8_ShScr_TMZ_Jensen_Enrichr-Unnamed_351
Caption: DMSO and shMfn1 TMZ cells, respectively, detected in three replicates per condition (Supplementary Dataset **S1**)  Supplementary Dataset S1
Genes (17): ACACA, ACTR2, AKR1B1, APP, COX6B1, EIF2A, EZR, HSP90AA1, PAICS, PREP, PSMD11, RPS12, RTN4, SDHA, SPARC, TSG101, VCP

Column: 41598_2024_51427_MOESM2_ESM.xlsx-8_ShScr_TMZ_Jensen_Enrichr-Unnamed_352
Caption: DMSO and shMfn1 TMZ cells, respectively, detected in three replicates per condition (Supplementary Dataset **S1**)  Supplementary Dataset S1
Genes (17): AHCYL2, AIMP1, ALDH7A1, ARSA, CNN3, DDX5, HSP90AA1, IDE, IFI30, NDRG3, PDCD6IP, PLA2G15, PREP, PSMD11, RTN4, SDHB, SKP1

Column: 41598_2024_51427_MOESM2_ESM.xlsx-8_ShScr_TMZ_Jensen_Enrichr-Unnamed_353
Caption: DMSO and shMfn1 TMZ cells, respectively, detected in three replicates per condition (Supplementary Dataset **S1**)  Supplementary Dataset S1
Genes (16): ATP6V1G1, BST2, CMAS, CNN2, CNN3, COPA, IFI30, ITGA4, NDRG3, PDCD6IP, PDIA6, PROCR, PRPF19, PSMD14, TBC1D9B, UBE2L3

Column: 41598_2024_51427_MOESM2_ESM.xlsx-8_ShScr_TMZ_Jensen_Enrichr-Unnamed_354
Caption: DMSO and shMfn1 TMZ cells, respectively, detected in three replicates per condition (Supplementary Dataset **S1**)  Supplementary Dataset S1
Genes (18): ACTN1, AP2A2, ATP5MF, CALD1, CNN2, DNAJB11, FBXO2, ISOC1, ITGA4, LGALS3, PSMD13, PSMD14, RPS26, SDC4, SPARC, TSG101, UBE2L3, VPS37C

Column: 41598_2024_51427_MOESM2_ESM.xlsx-8_ShScr_TMZ_Jensen_Enrichr-Unnamed_355
Caption: DMSO and shMfn1 TMZ cells, respectively, detected in three replicates per condition (Supplementary Dataset **S1**)  Supplementary Dataset S1
Genes (18): AIMP2, CALD1, DHX9, ECI1, EEF1A1, FBXO2, KRT8, LGALS3, NDRG1, NDRG3, PACSIN2, PLAA, PPP3CA, PSMD13, RPS14, SORD, VPS37C, YARS1

Column: 41598_2024_51427_MOESM2_ESM.xlsx-8_ShScr_TMZ_Jensen_Enrichr-Unnamed_356
Caption: DMSO and shMfn1 TMZ cells, respectively, detected in three replicates per condition (Supplementary Dataset **S1**)  Supplementary Dataset S1
Genes (17): AHSA1, AP1B1, BROX, FDPS, HGS, IFI30, LGALS1, NDRG1, PLD3, PPIB, PSMD14, RPS14, RPS25, SORD, SYNCRIP, TXN, YARS1

Column: 41598_2024_51427_MOESM2_ESM.xlsx-8_ShScr_TMZ_Jensen_Enrichr-Unnamed_357
Caption: DMSO and shMfn1 TMZ cells, respectively, detected in three replicates per condition (Supplementary Dataset **S1**)  Supplementary Dataset S1
Genes (17): ACACA, ACTN4, AHSA1, FDPS, GPD1, LGALS1, MSN, NLN, NUDT5, PLD3, PPID, PSMD13, RPS28, SNRPD2, TALDO1, UCHL1, VPS37B

Column: 41598_2024_51427_MOESM2_ESM.xlsx-8_ShScr_TMZ_Jensen_Enrichr-Unnamed_358
Caption: DMSO and shMfn1 TMZ cells, respectively, detected in three replicates per condition (Supplementary Dataset **S1**)  Supplementary Dataset S1
Genes (18): ACACA, CDC37, DDX1, DDX6, DNAJC3, DSTN, EEF1A2, GGH, LGALS1, MIF, MSN, PCBP1, RAET1E, RPL18A, RTN4, SNRPD2, VPS37B, XPO1

Column: 41598_2024_51427_MOESM2_ESM.xlsx-8_ShScr_TMZ_Jensen_Enrichr-Unnamed_359
Caption: DMSO and shMfn1 TMZ cells, respectively, detected in three replicates per condition (Supplementary Dataset **S1**)  Supplementary Dataset S1
Genes (17): ACADL, ACTN4, CNN2, DNAJB11, DNAJC3, GGH, IGF2R, PCBP2, PKM, PLD3, PPP2R1B, RPL18A, RPL27A, RTN3, RTN4, TRIM28, VDAC2

Column: 41598_2024_51427_MOESM2_ESM.xlsx-8_ShScr_TMZ_Jensen_Enrichr-Unnamed_360
Caption: DMSO and shMfn1 TMZ cells, respectively, detected in three replicates per condition (Supplementary Dataset **S1**)  Supplementary Dataset S1
Genes (17): ACACA, C1QBP, CNN2, IGF2R, ISOC1, MAP4, NIF3L1, NPC1, PKM, PPP2R1A, PPP2R1B, QDPR, RPL18A, SPATS2L, SUCLG2, UBE2V2, VCP

Column: 41598_2024_51427_MOESM2_ESM.xlsx-8_ShScr_TMZ_Jensen_Enrichr-Unnamed_361
Caption: DMSO and shMfn1 TMZ cells, respectively, detected in three replicates per condition (Supplementary Dataset **S1**)  Supplementary Dataset S1
Genes (17): ACTBL2, CHORDC1, CNN2, COL4A5, DDX5, GCLC, ISOC1, LACTB2, NPC1, PACSIN2, PPP2R1A, PPP2R1B, QDPR, RPS20, SDF4, SNX5, VDAC1

Column: 41598_2024_51427_MOESM2_ESM.xlsx-8_ShScr_TMZ_Jensen_Enrichr-Unnamed_362
Caption: DMSO and shMfn1 TMZ cells, respectively, detected in three replicates per condition (Supplementary Dataset **S1**)  Supplementary Dataset S1
Genes (18): ACTBL2, ATP6V0D1, ATP6V1C1, BMP1, CHMP4B, CHORDC1, DNAJC7, FTH1, GCLC, LONP1, MSN, PACSIN2, PHGDH, PPA1, PSMD12, RPS24, SDCBP, UBA3

Column: 41598_2024_51427_MOESM2_ESM.xlsx-8_ShScr_TMZ_Jensen_Enrichr-Unnamed_363
Caption: DMSO and shMfn1 TMZ cells, respectively, detected in three replicates per condition (Supplementary Dataset **S1**)  Supplementary Dataset S1
Genes (18): ARFIP1, COBLL1, COL5A1, DHX9, DNAJC7, DSTN, GNAS, LONP1, MAGOH, NPC2, PPIB, QSOX1, RPS23, SPTBN1, TSG101, UBA3, VDAC2, YARS1

Column: 41598_2024_51427_MOESM2_ESM.xlsx-8_ShScr_TMZ_Jensen_Enrichr-Unnamed_364
Caption: DMSO and shMfn1 TMZ cells, respectively, detected in three replicates per condition (Supplementary Dataset **S1**)  Supplementary Dataset S1
Genes (18): ARFIP1, CTSA, CYCS, DAG1, ECM1, GGH, GNAS, GNB2, GSPT1, LCP1, MSN, MYH11, NDRG3, NPC2, RAC1, STAM2, SUCLG2, UBAP2L

Column: 41598_2024_51427_MOESM2_ESM.xlsx-8_ShScr_TMZ_Jensen_Enrichr-Unnamed_365
Caption: DMSO and shMfn1 TMZ cells, respectively, detected in three replicates per condition (Supplementary Dataset **S1**)  Supplementary Dataset S1
Genes (18): ATP6V1D, CYCS, DAZAP1, DENR, DSTN, FIS1, GNB1, IGF2R, LCP1, LONP1, MYL12A, NANS, PSMD14, SLC25A5, SUCLG1, UBA1, UBAP2L, VCL

Column: 41598_2024_51427_MOESM2_ESM.xlsx-8_ShScr_TMZ_Jensen_Enrichr-Unnamed_366
Caption: DMSO and shMfn1 TMZ cells, respectively, detected in three replicates per condition (Supplementary Dataset **S1**)  Supplementary Dataset S1
Genes (18): ARFIP1, ATP6V1A, CLIC4, CTSB, DENR, FDPS, GAPDH, GGH, LAP3, PSMD13, QDPR, RCC2, SLC25A5, SNRPD3, SNX1, UBA1, UBE2K, UBE2N

Column: 41598_2024_51427_MOESM2_ESM.xlsx-8_ShScr_TMZ_Jensen_Enrichr-Unnamed_367
Caption: DMSO and shMfn1 TMZ cells, respectively, detected in three replicates per condition (Supplementary Dataset **S1**)  Supplementary Dataset S1
Genes (18): BMP1, COPB2, DDX1, EZR, GALK2, GAPDH, GNAS, ISG15, MANF, MLKL, PRMT5, PTPRS, RPS11, SMPDL3A, SNRPD3, SNX2, UBAP2L, UBE2K

Column: 41598_2024_51427_MOESM2_ESM.xlsx-8_ShScr_TMZ_Jensen_Enrichr-Unnamed_368
Caption: DMSO and shMfn1 TMZ cells, respectively, detected in three replicates per condition (Supplementary Dataset **S1**)  Supplementary Dataset S1
Genes (18): ALDH7A1, B2M, CDV3, COL5A1, CRK, DERA, GALK2, GBE1, HSPA4, IGF2R, NDRG1, PCBP1, RPS11, SMPDL3A, SNRPD3, UBA1, UBE2M, VCP

Column: 41598_2024_51427_MOESM2_ESM.xlsx-8_ShScr_TMZ_Jensen_Enrichr-Unnamed_369
Caption: DMSO and shMfn1 TMZ cells, respectively, detected in three replicates per condition (Supplementary Dataset **S1**)  Supplementary Dataset S1
Genes (18): ALDH9A1, ATP6V1E1, B2M, BST2, CBX3, CRK, DBNL, GALK1, GNB2, OLA1, PCBP2, PLD3, PSMD12, QDPR, RPS10, TBC1D9B, UBE2K, UBE2M

Column: 41598_2024_51427_MOESM2_ESM.xlsx-8_ShScr_TMZ_Jensen_Enrichr-Unnamed_370
Caption: DMSO and shMfn1 TMZ cells, respectively, detected in three replicates per condition (Supplementary Dataset **S1**)  Supplementary Dataset S1
Genes (18): ACACA, AKR1A1, AKR1B1, ALDH9A1, APOD, BMP1, COPA, EIF2A, GALK1, GNB1, NONO, PRPS2, RPS10, RPS11, RPS26, SDC4, UBE2M, YWHAE

Column: 41598_2024_51427_MOESM2_ESM.xlsx-8_ShScr_TMZ_Jensen_Enrichr-Unnamed_371
Caption: DMSO and shMfn1 TMZ cells, respectively, detected in three replicates per condition (Supplementary Dataset **S1**)  Supplementary Dataset S1
Genes (18): APOE, CACYBP, COL5A1, DHX9, EIF2A, FUBP1, GALK1, IDE, LGALS3BP, MTPN, PRPS2, RTN4, SEPHS1, SKP1, TBCA, TSG101, UBE2N, YWHAE

Column: 41598_2024_51427_MOESM2_ESM.xlsx-8_ShScr_TMZ_Jensen_Enrichr-Unnamed_372
Caption: DMSO and shMfn1 TMZ cells, respectively, detected in three replicates per condition (Supplementary Dataset **S1**)  Supplementary Dataset S1
Genes (18): ARSA, B2M, CALU, CNN3, EIF2S2, GNAS, GNB2, LGALS3BP, MAP4, MTPN, PPP3CA, PRKCSH, PSMD11, RAB1A, SKP1, TXN, UCHL3, YWHAE

Column: 41598_2024_51427_MOESM2_ESM.xlsx-8_ShScr_TMZ_Jensen_Enrichr-Unnamed_373
Caption: DMSO and shMfn1 TMZ cells, respectively, detected in three replicates per condition (Supplementary Dataset **S1**)  Supplementary Dataset S1
Genes (18): APRT, ARSA, CANT1, CNN2, FBXO2, GNB1, GRHPR, GSPT1, LGALS3BP, PRKCSH, PSMD14, RAB1A, SNX5, SPATS2L, SYNCRIP, TMPO, UBA1, YWHAB

Column: 41598_2024_51427_MOESM2_ESM.xlsx-8_ShScr_TMZ_Jensen_Enrichr-Unnamed_374
Caption: DMSO and shMfn1 TMZ cells, respectively, detected in three replicates per condition (Supplementary Dataset **S1**)  Supplementary Dataset S1
Genes (17): ATP6V1C1, BROX, CALD1, CANT1, EIF2A, FBXO2, GCLC, GRB2, GYS1, LAMC1, PSMD13, RAB1B, SNX3, UBE2K, UBE2N, UGDH, YWHAB

Column: 41598_2024_51427_MOESM2_ESM.xlsx-8_ShScr_TMZ_Jensen_Enrichr-Unnamed_375
Caption: DMSO and shMfn1 TMZ cells, respectively, detected in three replicates per condition (Supplementary Dataset **S1**)  Supplementary Dataset S1
Genes (18): ARSA, BROX, CANX, DDX1, GNAS, HINT1, HMGB2, ITM2B, LAMC1, LMNB1, NLN, RAB1B, SPTBN1, TALDO1, UBA3, UBE2M, VPS4B, YARS1

Column: 41598_2024_51427_MOESM2_ESM.xlsx-8_ShScr_TMZ_Jensen_Enrichr-Unnamed_376
Caption: DMSO and shMfn1 TMZ cells, respectively, detected in three replicates per condition (Supplementary Dataset **S1**)  Supplementary Dataset S1
Genes (18): ATP6V1G1, COPB1, FDPS, GNAS, HMGB1, LASP1, LMNB1, MIF, PICALM, RPS23, SEC31A, SNX1, SRSF1, TALDO1, UBA1, UCHL1, UFC1, VPS4B

Column: 41598_2024_51427_MOESM2_ESM.xlsx-8_ShScr_TMZ_Jensen_Enrichr-Unnamed_377
Caption: DMSO and shMfn1 TMZ cells, respectively, detected in three replicates per condition (Supplementary Dataset **S1**)  Supplementary Dataset S1
Genes (18): ACTN1, ACTN4, CA6, ECM1, GALK1, KXD1, LAMC1, LASP1, MIF, MSN, NUDCD2, PRCP, SDCBP, SNX2, SNX6, SRSF1, UBA1, UBE2K

Column: 41598_2024_51427_MOESM2_ESM.xlsx-8_ShScr_TMZ_Jensen_Enrichr-Unnamed_378
Caption: DMSO and shMfn1 TMZ cells, respectively, detected in three replicates per condition (Supplementary Dataset **S1**)  Supplementary Dataset S1
Genes (18): ACTN4, CA6, DAZAP1, FBXO2, FIS1, GGH, LACTB2, LASP1, LRRFIP1, MAN2B1, MYH14, PCBP1, PRCP, SRI, STRAP, UBE2M, XPO1, YWHAE

Column: 41598_2024_51427_MOESM2_ESM.xlsx-8_ShScr_TMZ_Jensen_Enrichr-Unnamed_379
Caption: DMSO and shMfn1 TMZ cells, respectively, detected in three replicates per condition (Supplementary Dataset **S1**)  Supplementary Dataset S1
Genes (18): ACADL, ALDOC, ATP6V1H, BLMH, BROX, CDC37, GALK1, HIBADH, IGF2R, LACTB2, LGALS3BP, LRRFIP1, PCBP2, PDHB, SRI, STAM, YWHAG, YWHAQ

Column: 41598_2024_51427_MOESM2_ESM.xlsx-8_ShScr_TMZ_Jensen_Enrichr-Unnamed_380
Caption: DMSO and shMfn1 TMZ cells, respectively, detected in three replicates per condition (Supplementary Dataset **S1**)  Supplementary Dataset S1
Genes (18): ALDOB, CA6, CDC37, CDC42, GBE1, GNG12, KRT8, MYH11, PDHB, PHGDH, QDPR, SAE1, SNX5, VDAC2, YWHAB, YWHAE, YWHAG, YWHAH

Column: 41598_2024_51427_MOESM2_ESM.xlsx-8_ShScr_TMZ_Jensen_Enrichr-Unnamed_381
Caption: DMSO and shMfn1 TMZ cells, respectively, detected in three replicates per condition (Supplementary Dataset **S1**)  Supplementary Dataset S1
Genes (18): AIMP1, ATP6V1C1, CDC42, GALK2, GCLC, GLRX3, LAMC1, LGALS3BP, MAPRE1, OLA1, RAC1, RPRD1B, SELENBP1, SUCLG2, TALDO1, VDAC2, YWHAG, YWHAH

Column: 41598_2024_51427_MOESM2_ESM.xlsx-8_ShScr_TMZ_Jensen_Enrichr-Unnamed_382
Caption: DMSO and shMfn1 TMZ cells, respectively, detected in three replicates per condition (Supplementary Dataset **S1**)  Supplementary Dataset S1
Genes (18): AKR1B1, ATP6AP1, ATP6V1D, CD44, COL5A1, COPE, GANAB, GLRX3, LASP1, MIF, NANS, RPS26, SELENBP1, SPTBN1, SUCLG2, TAGLN2, YWHAB, YWHAH

Column: 41598_2024_51427_MOESM2_ESM.xlsx-8_ShScr_TMZ_Jensen_Enrichr-Unnamed_383
Caption: DMSO and shMfn1 TMZ cells, respectively, detected in three replicates per condition (Supplementary Dataset **S1**)  Supplementary Dataset S1
Genes (18): ACTN4, ATP6AP1, CAD, CAP1, CCT6A, DYNC1I2, GANAB, GLRX3, HMGB2, HNRNPA1, IDE, MYH10, SEC31A, TAGLN2, UBA3, UBE2M, VDAC1, YWHAQ

Column: 41598_2024_51427_MOESM2_ESM.xlsx-8_ShScr_TMZ_Jensen_Enrichr-Unnamed_384
Caption: DMSO and shMfn1 TMZ cells, respectively, detected in three replicates per condition (Supplementary Dataset **S1**)  Supplementary Dataset S1
Genes (18): ATP6AP1, ATP6AP2, CA6, CAD, CCT3, EIF4E, GNAS, HMGB1, HNRNPA1, HSPA8, LGALS3BP, NIF3L1, PRPF19, RPS25, SNX6, STX12, SUCLG1, VDAC1

Column: 41598_2024_51427_MOESM2_ESM.xlsx-8_ShScr_TMZ_Jensen_Enrichr-Unnamed_385
Caption: DMSO and shMfn1 TMZ cells, respectively, detected in three replicates per condition (Supplementary Dataset **S1**)  Supplementary Dataset S1
Genes (18): AP2A2, ATP6AP2, BTD, CAD, CCT2, CSTB, CTSA, CYCS, EIF4E, LAMC1, LAP3, NONO, RCN1, SUCLG1, TF, UGGT1, YBX1, YWHAG

Column: 41598_2024_51427_MOESM2_ESM.xlsx-8_ShScr_TMZ_Jensen_Enrichr-Unnamed_386
Caption: DMSO and shMfn1 TMZ cells, respectively, detected in three replicates per condition (Supplementary Dataset **S1**)  Supplementary Dataset S1
Genes (18): ATP6AP2, ELAVL1, FIS1, HSPA2, LACTB2, LAP3, LASP1, PCNA, PPP3CA, PRMT5, RCN1, RPS28, SFPQ, TTLL12, UBA1, UGGT1, WASF2, YWHAH

Column: 41598_2024_51427_MOESM2_ESM.xlsx-8_ShScr_TMZ_Jensen_Enrichr-Unnamed_387
Caption: DMSO and shMfn1 TMZ cells, respectively, detected in three replicates per condition (Supplementary Dataset **S1**)  Supplementary Dataset S1
Genes (18): CAB39, CDV3, CYB5A, EEF1D, EIF2S2, GLRX3, H4C1, LMNB1, PPA1, RCC2, SFPQ, SYNCRIP, TLN2, TTLL12, UBE2K, WASF2, YWHAQ, YWHAZ

Column: 41598_2024_51427_MOESM2_ESM.xlsx-8_ShScr_TMZ_Jensen_Enrichr-Unnamed_388
Caption: DMSO and shMfn1 TMZ cells, respectively, detected in three replicates per condition (Supplementary Dataset **S1**)  Supplementary Dataset S1
Genes (18): ATP6AP1, CA6, CRIP2, CYB5A, DBNL, EEF1D, EEF1G, EIF2S1, GALK2, GYS1, MARCKSL1, OTUB1, RBM3, RPS27, STAM, TLN1, TLN2, VDAC2

Column: 41598_2024_51427_MOESM2_ESM.xlsx-8_ShScr_TMZ_Jensen_Enrichr-Unnamed_389
Caption: DMSO and shMfn1 TMZ cells, respectively, detected in three replicates per condition (Supplementary Dataset **S1**)  Supplementary Dataset S1
Genes (18): AKR1A1, CAD, CASP8, DUT, GNAI2, IGF2R, MANF, MARCKSL1, OTUB1, PFN1, PLEC, RPL27A, SFPQ, SUCLG2, TLN1, UBE2M, UCHL1, YWHAG

Column: 41598_2024_51427_MOESM2_ESM.xlsx-8_ShScr_TMZ_Jensen_Enrichr-Unnamed_390
Caption: DMSO and shMfn1 TMZ cells, respectively, detected in three replicates per condition (Supplementary Dataset **S1**)  Supplementary Dataset S1
Genes (18): ALDH7A1, ATP6AP2, ATP6V1B2, CA6, CACYBP, DCTN2, DERA, DUT, GNAO1, NUDCD2, PFN1, PICALM, PLEC, PURB, SPATS2L, TAGLN2, TXNRD1, YWHAH

Column: 41598_2024_51427_MOESM2_ESM.xlsx-8_ShScr_TMZ_Jensen_Enrichr-Unnamed_391
Caption: DMSO and shMfn1 TMZ cells, respectively, detected in three replicates per condition (Supplementary Dataset **S1**)  Supplementary Dataset S1
Genes (18): ALDH7A1, AMPD2, BLVRA, BST2, CST3, DCTN2, GALK1, GCLC, GLRX3, GRB2, MVP, SDC4, SUCLG1, TXNL1, TXNRD1, XPO1, YWHAH, YWHAZ

Column: 41598_2024_51427_MOESM2_ESM.xlsx-8_ShScr_TMZ_Jensen_Enrichr-Unnamed_392
Caption: DMSO and shMfn1 TMZ cells, respectively, detected in three replicates per condition (Supplementary Dataset **S1**)  Supplementary Dataset S1
Genes (18): ACADL, ATP6AP1, COL5A1, EEF1G, GLRX3, LAMA4, LAP3, LMNA, MVP, NAGA, OTUB1, RPS20, RPS26, SDC4, TWF1, TXNL1, UCHL3, YWHAE

Column: 41598_2024_51427_MOESM2_ESM.xlsx-8_ShScr_TMZ_Jensen_Enrichr-Unnamed_393
Caption: DMSO and shMfn1 TMZ cells, respectively, detected in three replicates per condition (Supplementary Dataset **S1**)  Supplementary Dataset S1
Genes (19): ATP6V1B2, C1QBP, CAD, CALR, CCT8, DCTN3, DCXR, FUBP1, GNB2, LAMA4, LGALS3BP, NAGA, PLEC, RAP1GDS1, RENBP, RPL35A, TLN1, TWF1, TXN

Column: 41598_2024_51427_MOESM2_ESM.xlsx-8_ShScr_TMZ_Jensen_Enrichr-Unnamed_394
Caption: DMSO and shMfn1 TMZ cells, respectively, detected in three replicates per condition (Supplementary Dataset **S1**)  Supplementary Dataset S1
Genes (19): ASS1, ATP6AP2, BLVRA, CAD, CALU, CRMP1, DCTN2, DCTN3, EZR, GNB1, GSPT1, PAK2, PRKCSH, RAP1GDS1, RHOA, RPL35A, RPS24, SDF4, TXN

Column: 41598_2024_51427_MOESM2_ESM.xlsx-8_ShScr_TMZ_Jensen_Enrichr-Unnamed_395
Caption: DMSO and shMfn1 TMZ cells, respectively, detected in three replicates per condition (Supplementary Dataset **S1**)  Supplementary Dataset S1
Genes (19): ALDH7A1, APRT, ASS1, ATP6AP2, CRMP1, DCTN3, DNAJC10, GPC6, GSPT1, MVP, OTUB1, PHGDH, RAB10, RPS23, SLC3A2, SNX3, SPATS2L, YWHAB, YWHAZ

Column: 41598_2024_51427_MOESM2_ESM.xlsx-8_ShScr_TMZ_Jensen_Enrichr-Unnamed_396
Caption: DMSO and shMfn1 TMZ cells, respectively, detected in three replicates per condition (Supplementary Dataset **S1**)  Supplementary Dataset S1
Genes (19): CRMP1, DCPS, DNAJA1, DNPEP, EEF1G, ENAH, GRB2, LAMA4, LAMC1, NLN, NRP2, PLEC, QSOX1, RAB10, RPS3A, SLC3A2, SNX3, TBC1D9B, UBE2N

Column: 41598_2024_51427_MOESM2_ESM.xlsx-8_ShScr_TMZ_Jensen_Enrichr-Unnamed_397
Caption: DMSO and shMfn1 TMZ cells, respectively, detected in three replicates per condition (Supplementary Dataset **S1**)  Supplementary Dataset S1
Genes (19): CAND1, CCT5, CLIC4, DCTN2, DNAJA1, DNPEP, GNAS, ITM2B, LMNB1, NLN, PCBP1, PFKL, PPP2R5D, RAC1, RAP1GDS1, SDC4, SFPQ, SLC3A2, UFC1

Column: 41598_2024_51427_MOESM2_ESM.xlsx-8_ShScr_TMZ_Jensen_Enrichr-Unnamed_398
Caption: DMSO and shMfn1 TMZ cells, respectively, detected in three replicates per condition (Supplementary Dataset **S1**)  Supplementary Dataset S1
Genes (19): ATP6V1B2, CAND1, CCT4, CKAP5, CYCS, DHX9, DNPEP, GDI1, KXD1, LASP1, MARCKS, MVP, NANS, OXCT1, PCBP1, PCBP2, PFKL, RPS23, SLC3A2

Column: 41598_2024_51427_MOESM2_ESM.xlsx-8_ShScr_TMZ_Jensen_Enrichr-Unnamed_399
Caption: DMSO and shMfn1 TMZ cells, respectively, detected in three replicates per condition (Supplementary Dataset **S1**)  Supplementary Dataset S1
Genes (19): AP2A1, BLVRA, CA6, CAND1, CBR3, ECM1, LAMA4, MARCKS, MAT2B, MYO1C, NAA25, OXCT1, PCBP2, SAE1, SFPQ, SNX9, SPTAN1, STRAP, TXN

Column: 41598_2024_51427_MOESM2_ESM.xlsx-8_ShScr_TMZ_Jensen_Enrichr-Unnamed_400
Caption: DMSO and shMfn1 TMZ cells, respectively, detected in three replicates per condition (Supplementary Dataset **S1**)  Supplementary Dataset S1
Genes (19): ALDOC, ASL, CLN5, COPE, CTSB, DAZAP1, DCT, GSPT1, IDE, LRRFIP1, MYO1C, NAA25, OTUB1, OXCT1, PDLIM5, RAB14, RAP1GDS1, SNX9, TSNAX

Column: 41598_2024_51427_MOESM2_ESM.xlsx-8_ShScr_TMZ_Jensen_Enrichr-Unnamed_401
Caption: DMSO and shMfn1 TMZ cells, respectively, detected in three replicates per condition (Supplementary Dataset **S1**)  Supplementary Dataset S1
Genes (19): ASL, DNPEP, EEF1D, HIBADH, MAP4, NAA25, NPM1, PABPC1, PDLIM5, PLEC, PRMT5, PRPF19, PSAT1, RAB14, RRM2, SLC3A2, SNX3, YWHAE, YWHAG

Column: 41598_2024_51427_MOESM2_ESM.xlsx-8_ShScr_TMZ_Jensen_Enrichr-Unnamed_402
Caption: DMSO and shMfn1 TMZ cells, respectively, detected in three replicates per condition (Supplementary Dataset **S1**)  Supplementary Dataset S1
Genes (19): AP2A2, CAND1, CDV3, DCTN2, EIF3I, GBE1, LAMB2, MAP4, MAT2B, MFGE8, NLN, NQO2, PDLIM5, PFDN2, PSAT1, RRM2, SNX5, YWHAB, YWHAH

Column: 41598_2024_51427_MOESM2_ESM.xlsx-8_ShScr_TMZ_Jensen_Enrichr-Unnamed_403
Caption: DMSO and shMfn1 TMZ cells, respectively, detected in three replicates per condition (Supplementary Dataset **S1**)  Supplementary Dataset S1
Genes (18): ALDOA, ATP6V1C1, CLN5, CTSZ, DBNL, EIF3I, GALNT2, GLRX3, HMGB2, IMPDH2, LAMB2, MVP, OTUB1, PPP3CA, RRM2, SNX1, SNX5, SORT1

Column: 41598_2024_51427_MOESM2_ESM.xlsx-8_ShScr_TMZ_Jensen_Enrichr-Unnamed_404
Caption: DMSO and shMfn1 TMZ cells, respectively, detected in three replicates per condition (Supplementary Dataset **S1**)  Supplementary Dataset S1
Genes (18): AKR1A1, AKR1B1, ATP6AP1, ATP6V1C1, CAND1, GALNT2, GLOD4, IMPDH2, LAMA4, LAMB1, LAMB2, LAMC1, MAPRE1, PDXK, PTGES3, SNX2, SPTBN1, SYNCRIP

Column: 41598_2024_51427_MOESM2_ESM.xlsx-8_ShScr_TMZ_Jensen_Enrichr-Unnamed_405
Caption: DMSO and shMfn1 TMZ cells, respectively, detected in three replicates per condition (Supplementary Dataset **S1**)  Supplementary Dataset S1
Genes (18): ACTR1A, AP2A1, CACYBP, CAD, CD44, DCTN3, DNAJA2, GALNT2, GLOD4, LAMB1, LAMB2, MAPK14, PCBP1, RAP1GDS1, SEC31A, SORBS1, SPTBN1, YBX1

Column: 41598_2024_51427_MOESM2_ESM.xlsx-8_ShScr_TMZ_Jensen_Enrichr-Unnamed_406
Caption: DMSO and shMfn1 TMZ cells, respectively, detected in three replicates per condition (Supplementary Dataset **S1**)  Supplementary Dataset S1
Genes (18): ATP6AP2, CASP8, DNAJA2, DYNC1I2, EIF3H, GALNT2, HINT1, IDE, LAMB1, MAPK14, PCBP2, PPP1CA, SEC31A, SLC3A2, SOD1, SOD2, SPTBN2, UCHL3
